Paper: PMC3766266 (part 85 of 105)
Gene lists read by software from the paper's tables and supplementary files (Rummagene). Names were converted to human gene symbols, whatever the organism studied; row order is not kept.

Column: 1476-4598-12-70-S6.xlsx-c2_all_v3_1_symbols_7ARACNE_FAe-Unnamed_363
Genes (246): A1CF, ABCB1, ABCF1, ABITRAM, ACADM, ACAN, ACOT9, ACSL3, ADARB1, ADCY9, ADSL, AFAP1L2, AFF1, AKAP8, ALDH1B1, ALG8, AMT, ANKLE2, ANKRD28, ANXA5, AQP1, ARFIP2, ARHGAP6, ARL8B, ASIC1, ATP13A3, ATP2C1, AURKC, BACE2, BANF1, BDKRB1, BFSP2, BLM, BMERB1, BOC, BTF3, BTN1A1, C17orf58, C5orf24, CADM1, CAMKK2, CCDC93, CCL13, CD59, CDH2, CDK2AP1, CEMIP2, CERS6, CGA, CGB8, CHI3L1, CIDEC, CLPX, COL4A6, CORO1B, CR2, CRCP, CRYAB, CSK, CX3CL1, CXCR4, DARS2, DBNDD1, DBT, DCTD, DDX41, DLX5, DPYSL2, DTYMK, ECHDC2, EGFR, EIF4G3, ELOVL4, ELP1, ENDOD1, EPPK1, ERO1A, ETNPPL, ETV5, EXOSC9, EZR, FAM114A1, FAM120AOS, FAM120B, FAM171B, FBXO41, FFAR1, FN3KRP, FOSL2, FOXP2, FRAS1, FUBP1, FZD3, GADD45A, GK, GNAZ, GOLT1B, GPHN, GPR157, GPRC5B, H1-2, H4C11, HCK, HDGFL2, HEATR1, HEATR9, HOXD13, HSD11B1, HSPB7, IFIT1, IFITM2, IL1R1, IL6ST, IMPA2, IRF7, ITPR3, KATNB1, KBTBD2, LEF1, LGALS2, LGALSL, LITAF, LMNB2, LTA4H, MAGEA11, MAT1A, MED30, MFN2, MIS18A, MITF, MLLT10, MLX, MMP2, MRPL50, MTFR2, MXRA7, MYC, MYEF2, MYO1E, NAA16, NECAB2, NRXN3, NSUN6, OGG1, OR8G1, ORC3, OTUD4, PACS1, PAIP1, PALLD, PARD3B, PDCD6IP, PHF3, PIK3R1, PKP4, PLAUR, PLEC, PLEKHO1, PNO1, PNRC2, POLDIP3, POLH, PPIG, PPL, PPP1R14D, PPP2R2A, PPWD1, PSMB2, PSMB5, PTPN12, PTPRF, PTTG1, RAB40AL, RAB8A, RASAL2, RBM4, RGS18, RGS9BP, RHOQ, RIC1, RIOK1, RNASE3, RRAS, S1PR2, SACK1D, SCAMP2, SCG5, SEC24B, SESN3, SH3PXD2B, SLC44A2, SLC7A1, SLC7A5, SLC9A3, SMAD3, SNX18, SOD1, SP5, ST13, ST14, ST3GAL1, ST3GAL2, STAMBP, STX8, SULT2B1, SUMF1, TAAR6, TARS1, TBC1D3C, TBR1, TGFBR2, TIMELESS, TK1, TMEM158, TNFRSF12A, TOMM34, TPSB2, TPST1, TPX2, TRIM35, TSPAN12, TSR1, TTK, TUBA1B, TUBG1, UBD, UBN2, UBTD2, UGCG, UPK2, UQCC6, VNN1, VRK3, VTCN1, WARS2, WDR1, WNT4, WNT5A, XBP1, YBX2, ZMAT5, ZNF22, ZNF274, ZNF43, ZNF8, ZSCAN26

Column: 1476-4598-12-70-S6.xlsx-c2_all_v3_1_symbols_7ARACNE_FAe-Unnamed_364
Genes (247): ABAT, ABCA12, ABCB10, ABHD13, ACADVL, ACTR6, ACY1, ADGRL3, ADM, ANPEP, APLP2, APOL1, ARID5B, ARTN, ATP1A2, ATP5F1E, ATP9B, BAALC, BAG5, BLOC1S5, BLTP2, BMI1, BMP2K, BRD2, BTG1, BTN1A1, BUB3, C1D, C1GALT1C1, C1orf162, C9orf40, CARD10, CASP1, CBFA2T2, CBFB, CCNJ, CCR7, CD38, CD93, CDH13, CEP120, CKLF, CLIP1, CMA1, CMPK2, CPSF6, CRABP1, CRYZL1, CS, CSAD, CSRP1, CXCL1, CXCR2, DAPK1, DDI2, DDX17, DECR2, DKK1, DNAJC9, DOC2A, DPH3, DRAM1, DTWD1, E2F5, EGR1, EIF3M, ELF2, EPB41L2, EPCAM, ERCC6L, ESD, EXOSC5, FADS3, FCGR2C, FFAR3, FGFR2, FIRRM, FKBP1A, FNBP1, FRMD6, FUT3, FXN, FZD5, G6PC2, GADD45G, GALNT10, GAS1, GNAI1, GNPNAT1, GPBP1L1, GPLD1, GPRC5D, GRTP1, GUCY1B1, H2BC5, H4C3, HACD1, HDC, HEY1, HIBCH, HM13, HMGCL, HNRNPM, HPCAL1, HRH1, HS2ST1, HTRA4, IDI1, IGFBP7, ILF3, INSL3, IRS1, IRS2, JAK3, KATNIP, KCNA5, KCNJ3, KITLG, KRTAP21-1, KSR1, L1TD1, LGALS3, LIMK2, LOX, LRIG1, LRP4, LTA4H, LTB4R2, LUC7L3, LXN, M6PR, MAML2, MAP1S, MC5R, MCL1, MEIOB, MIB2, MN1, MPP3, MRPL42, MTIF2, MTMR4, MUC5AC, MYH14, MYMK, MYO1H, MYO7A, NAA10, NAT9, NDUFS7, NIPAL2, NKD2, NOL8, NONO, NUDCD1, NUDT3, NUP54, OAS2, OAT, OR4D2, ORAI2, PALM, PAM, PAX6, PGAP4, PGGT1B, PIGA, PIMREG, PKIA, PLA2G2A, PLEKHA1, POLD2, PPHLN1, PPP3CA, PRDM1, PRDM5, PSMD7, PTPN14, PUM3, PYM1, RAD21, RAD54B, RAMP1, RBM26, RHOF, RIF1, RNF122, RNF41, RPL10L, SAMD14, SARM1, SBNO2, SCOC, SELP, SERPINE2, SHOX2, SINHCAF, SLC12A8, SLC1A3, SLC25A4, SLC2A10, SLC38A1, SLC7A2, SOS1, SOX7, SP110, SPATA18, SPG21, SPSB2, SRI, STEAP1, SUCLA2, SULT2A1, SUN2, SYNPO, SZRD1, TACO1, THEMIS2, TMEM119, TMEM132C, TMEM223, TMEM41A, TNFAIP3, TNFRSF12A, TOR1AIP1, TRG, TRIB1, TRIM49, TRIM8, TRIM9, TRPC1, TWF2, TXNL4B, UBE2K, UCHL5, UCP2, VPS13D, VSIG2, WDR31, WDR7, WDR77, WNT9A, YTHDC2, ZNF189, ZPLD1, ZSCAN18, ZYG11B

Column: 1476-4598-12-70-S6.xlsx-c2_all_v3_1_symbols_7ARACNE_FAe-Unnamed_365
Genes (245): ABCB9, ABCC2, ABHD17B, ABHD17C, ACAA2, ACE, ACKR3, ACVR1B, ADH4, AKIP1, ALDH2, ANAPC1, ARHGAP24, ARL4C, ATOSB, ATP6AP2, ATP6V1E1, B4GALT4, B4GALT5, BACE1, BAG4, BASP1, BCL2, BCOR, BGN, BRD3, BZW2, C1orf54, C3, C5orf22, CALCA, CALR, CAPN6, CCT5, CD164, CD44, CD68, CDC50B, CDK13, CDKN2D, CDV3, CFL1, CHEK1, CHP2, CIPC, CLCN3, DCLK1, DENND5A, DHX9, DLG1, DMKN, DNAJC10, DPF2, DRD5, DTL, DUSP4, DYRK4, EEF2, EFCAB11, ELOB, ENPP1, EPAS1, EPB41L3, ERAP2, ERCC6L, EVC2, EVPL, FAF2, FAM3C, FAM78A, FECH, FEN1, FER, FFAR2, FGF3, FOSL1, FSD1L, FTMT, FURIN, FUT8, GALNT14, GAS2L3, GDAP1, GGA2, GIMAP2, GNAI2, H3-3B, H4C8, HDAC1, HIPK2, HNF4G, HRH2, HSD3B7, IDI1, IFRD1, IGF1, IL15, ING2, INSR, IRAG2, IRAK1, IRS1, ISG15, ISG20, ITPKA, JAK1, JAK3, KCNB1, KDM6A, KIF11, KIF18B, KRT72, LEP, LIAT1, LIMA1, LIPT1, LLPH, LRP6, LRRC15, LRRC8B, LYPD2, LYSMD3, MAPK6, MBOAT2, MDM2, MDM4, MED21, MED22, MINDY1, MIP, MKNK2, MMP2, MMP7, MRI1, MTCL2, MTUS1, NAA60, NCAN, NCKAP1, NDUFS2, NDUFS6, NFKB1, NINJ1, NME1, NOP2, NOP53, NOTCH4, NR4A1, NUP107, OR4Q3, P4HA2, PAMR1, PATE2, PCNX1, PDHX, PDSS1, PEA15, PHLDA3, PHYH, PIGP, PLIN3, PMP22, PPA1, PPHLN1, PRPF31, PRR22, PRSS8, PSMB8, PSPH, PTAR1, PTPRD, PTPRF, PTPRN2, QKI, RABGGTB, RAD51C, RBM19, RBPMS, RELL1, REV1, RHOB, RNF122, RNF125, RPGRIP1, RPL24, RRH, RYBP, S100A10, S100A11, SAMD13, SAMD8, SART3, SEC23IP, SELENOW, SERINC3, SERINC5, SERPINB5, SETD2, SHMT1, SKA2, SLC14A2, SLC1A1, SLC1A2, SLC25A21, SLK, SMC4, SOD3, SON, SPARC, SPRY1, ST3GAL3, ST3GAL6, ST6GALNAC4, STARD4, STK32B, STN1, SUV39H2, TACSTD2, TAF5L, TAGLN2, TBC1D16, TBXAS1, TERF1, TIMELESS, TLE4, TMPRSS5, TNFRSF17, TOX4, TRIP13, UBE2D3, UBE2K, VLDLR, VMA12, VPS37B, WDR3, YPEL2, YWHAZ, ZC3H12A, ZDHHC13, ZEB1, ZFAND5, ZNF273, ZNF316, ZNF493, ZSWIM7

Column: 1476-4598-12-70-S6.xlsx-c2_all_v3_1_symbols_7ARACNE_FAe-Unnamed_366
Genes (242): ABCB8, ACAA2, ACSS1, ADAM17, ADAP2, ADGRD2, ADNP2, AFF3, AIMP1, ALDH3A2, APP, ARAP2, ATG12, ATP6V0E1, B4GALNT3, BAMBI, BARD1, BBS1, BCAS2, BCL6, BHLHE40, BOC, BUB1, C12orf75, CALCB, CALM2, CAPRIN1, CBARP, CBLB, CCL16, CCNB2, CCND2, CEBPA, CEL, CENPU, CEP19, CHRNA3, CIPC, CITED2, CLDN4, CLRN3, CLSTN1, COTL1, CPM, CREBRF, CTDP1, CYTH1, DDX18, DENR, DMAC2L, DNAAF6, DOK4, DPYSL2, DUT, DYNLT3, EFHC1, ELK3, EMP2, FAH, FAM216A, FAM32A, FAXDC2, FBXO21, FCGRT, FCRL4, FGB, FGF17, FGFR2, FOXC2, GADD45A, GASK1B, GFUS, GHDC, GIMAP7, GLO1, GNB5, GPC3, GPN3, GPX1, GREB1, GRIN1, GRK5, GTF3C2, H4C2, H4C9, HAUS6, HECTD3, HFE, HLA-A, HLA-DPA1, HMGCS1, HNRNPF, HS2ST1, HSD11B1, HTR1A, HUWE1, HYOU1, IDH2, IFI35, IL11, IL12RB2, INTS9, IRF2, ISG20, ITGAL, JUN, JUND, KHDRBS2, KMT5A, KPNB1, LETMD1, LGALS3, LGALSL, LIPE, LPXN, LYRM4, MAPK8IP2, MDM4, METTL5, MKX, MMP12, MSLN, MYCN, NAA38, NBL1, NCOA7, NCOR1, NDEL1, NDUFA2, NDUFB1, NECTIN3, NHSL3, NONO, NR1D2, NSD2, NSL1, OR10A3, OXA1L, PABPC4, PADI2, PAOX, PARP8, PCIF1, PDE1C, PEBP1, PEX2, PIK3R3, PLEKHA7, PLEKHF1, PNISR, PNKP, POLR3A, POLR3H, PPIA, PPP1R1C, PRDX1, PROM1, PRPF19, PRPF3, PSG3, PTGFRN, PTPRF, R3HDM2, RAB11FIP5, RAB23, RAD51C, RADIL, RAMP1, RBPMS, RCBTB2, REV3L, RFXANK, RIOK3, RMND1, RNF212, RO60, ROBO2, RPS17, RPS6KA5, RUSC1, S100P, SACK1A, SAFB, SCYL2, SEC23IP, SEC61A2, SEH1L, SET, SGPP2, SIVA1, SKP2, SLC16A14, SLC1A2, SLC29A2, SLC31A1, SLC39A8, SLC7A5, SLC9A6, SMAD6, SMURF2, SNCA, SOD1, SPIB, SPN, SRA1, STAG2, STAT1, SULF2, TBC1D4, TCEAL1, TDO2, TEDC1, TENT5C, TGFBR2, TMEM263, TMEM45A, TMEM8B, TMT1A, TNF, TNS1, TOM1L2, TOR3A, TRIM27, TRIM28, TTLL4, TULP2, UBAP2L, UBTD1, UCP2, VGLL4, WASL, WDR75, WHRN, XDH, YWHAB, ZBTB7A, ZCCHC8, ZFP82, ZMYM4, ZNF26, ZNF415, ZNHIT2

Column: 1476-4598-12-70-S6.xlsx-c2_all_v3_1_symbols_7ARACNE_FAe-Unnamed_367
Genes (246): A2M, ABRAXAS1, ACBD5, ACOX3, ACVR2A, ADAM22, ADCY9, ADGRG1, ADORA2B, ADSS1, AK3, AKR1B1, ALDH1B1, ANKRD10, ANKRD33, ANTXR2, AP1G1, AP1M2, ARF1, ARID3A, ATP2B1, ATP5F1A, ATP6AP2, B3GALT6, B4GALT5, BCL2, BIRC3, BNIP3L, BTG2, BTG3, C1QB, C1orf210, CA13, CACNA1C, CADM4, CALB1, CARD16, CASP1, CCDC85C, CCL13, CCN4, CCNJ, CCNL2, CD58, CD63, CDK2AP1, CDPF1, CENPI, CHST12, CHST3, CHSY3, CIMIP2C, CKAP2L, CLEC3B, CMTM8, CNEP1R1, CNOT7, COX6B2, CRTAC1, CTNS, CXCL2, CXCL8, DCPS, DDI2, DDX54, DLGAP5, DNAJB6, DNALI1, DOC2B, DUSP18, DUSP8, EGR3, EIF2S3, EIF3M, ELAPOR1, ENTPD3, EPHA1, EPHB1, ERGIC1, ERLIN2, EVI2A, EXO1, EXT1, FAIM2, FAM168B, FGFR1, FGFR3, FKBP4, FMOD, FSTL4, FUBP1, FZD3, GAS2L1, GFER, GFRA4, GLRX, GOLGA4, GPATCH3, GRB2, H1-10, H4C5, HEBP2, HEPH, HEXD, HHEX, HNRNPA2B1, HOXB4, HSP90AA1, HSPA4L, HTR1B, IDI1, IL6, INF2, INPP5F, INTS6, ISL2, ITGA4, ITGAM, ITGAV, KCMF1, KCNK2, KCNK5, KIAA0513, KIDINS220, KIF20B, KPNA2, KRR1, LAMB2, LDB1, LDHB, MAFB, MAP4, MAP4K4, MAP6, MAZ, MBP, ME1, MFAP4, MINDY2, MINDY3, MLH1, MRPL37, MYH6, MYH9, MYL12B, MZF1, NAB2, NDUFA10, NEB, NHLRC3, NISCH, NIT1, NMD3, NMI, NPAS2, NSMCE4A, NUDT15, NUP93, NVL, OASL, OGT, ORC2, OSGIN2, OTUD5, PABIR1, PBK, PCK2, PGR, PLPP3, PML, PNP, POLA1, PPIL2, PRKG1, PSMA2, RAB33B, RAP1GAP2, RARRES1, RBFA, RNF14, RNF6, RPAP1, RPL19, RPL30, RPL38, RPS27, RPSA, RRAS2, SACS, SAE1, SCARB2, SCCPDH, SDR42E1, SECTM1, SEL1L3, SELPLG, SERINC2, SERTAD1, SLC16A9, SLC18A1, SLC25A11, SLC35B4, SLC35D4, SLC39A3, SLC4A9, SLC7A1, SNRPA1, SNX16, SPART, SPG11, SPIN1, SPTLC2, SRC, STOM, SV2A, SYNCRIP, TAFA5, TBC1D9B, TBL1X, TCEAL1, TLE4, TMEM237, TMEM87B, TOGARAM2, TP53, TRAPPC2, TRIM7, TRMT10C, TRPC4AP, TYMS, VAV3, VEGFC, VPS41, WAPL, WBP1L, WNT7A, WWTR1, XIAP, YARS2, YDJC, ZHX1, ZNF146, ZNF160, ZNF250, ZNF347, ZNF696

Column: 1476-4598-12-70-S6.xlsx-c2_all_v3_1_symbols_7ARACNE_FAe-Unnamed_368
Genes (244): ABCA1, ABHD13, ABR, ADD3, ADM2, AFF2, AHI1, AHNAK2, AIP, ALG5, ALKBH1, AOC3, APOE, APPBP2, ARAP2, ARHGEF28, ARID3B, ARX, ASB1, ATF2, ATF7IP2, ATP1B1, ATP5ME, ATP6V0A1, ATP6V1G1, BOLA1, CALD1, CAPN6, CCDC169, CCNI, CD44, CDC42, CDC7, CDK5, CEBPA, CELSR1, CENPA, CHCHD2, CHD7, CLEC5A, COG7, COL6A3, COLEC12, CORO1A, CSNK1D, CXCL5, CYP2F1, CYP39A1, DBF4B, DCC, DDIT3, DNM1, EBP, EDN1, EFEMP2, EGLN3, EMP1, ENKD1, ETFRF1, F2RL1, FAH, FAM110B, FAT1, FBN2, FBXO22, FBXW4, FDPS, FHIP1A, FHOD1, FLII, FN1, GINM1, GIP, GLB1L3, GMNN, GNG2, GRAP2, GSTM2, GTPBP4, H1-0, H4C13, HAPLN4, HAUS6, HDDC2, HNRNPLL, HNRNPU, HOPX, HPN, HPS4, HSPA13, HTR1D, INPP4A, IPO7, ISG20, ITGA6, ITGB1, KATNB1, KCNA6, KCNK1, KCNQ3, KIF18A, KLC2, KLHL5, KMT5A, KYAT3, LAMA4, LAMC1, LEF1, LIFR, LIX1L, LPL, LRIG1, LRRN1, LTBP4, LUC7L2, MAFK, MANEAL, MAP3K13, MCF2L, ME1, MED6, MEDAG, METTL9, MICOS10, MINDY2, MMP7, MOXD1, MPO, MPZ, MRPL42, MRPS14, MTHFD1, MUC4, NAPG, NEMF, NHP2, NPAS1, NQO1, NRIP3, NT5DC2, NT5E, NUDT22, OBI1, OR1J4, ORC6, PAK2, PAN2, PCP4L1, PDCD2, PDE12, PDE4DIP, PDGFRB, PKP4, PLAGL2, PNN, PNOC, POP7, PPP1R2, PRKAR1A, PRMT5, PRODH2, PROP1, PRPF40A, PRRC2A, PWP1, RAD1, RBAK, RBM18, RBMS1, RCBTB2, RERG, RNF25, RNPS1, RPL12, RPL35, RPL4, RPS6KA5, RTL8C, SAPCD2, SCARB2, SDCCAG8, SEC11A, SEC61A1, SEC63, SEMA3B, SEPHS1, SERPINH1, SFI1, SLC1A2, SLC35A1, SLC39A9, SLC41A2, SLC44A1, SLC44A5, SLC6A15, SMC1A, SNRPE, SNX8, SOX21, SPOCK2, SREK1, SSR4, ST3GAL5, STAT4, STIM1, STOX2, STRN3, SUCLA2, SUN2, SUPT6H, SYCP2, SYT16, TACC1, TADA3, TBC1D23, TEAD1, TEX261, TGFBI, TJP2, TMBIM6, TMEM170B, TMEM201, TMEM62, TMEM64, TNFRSF1B, TRIM24, TRIM47, TRIOBP, TSNAXIP1, UBE2D3, UBE3B, UBL3, UBLCP1, UGCG, USP37, VCAN, VRTN, WNT3A, WSCD1, WT1, ZCCHC24, ZDHHC14, ZDHHC17, ZWILCH

Column: 1476-4598-12-70-S6.xlsx-c2_all_v3_1_symbols_7ARACNE_FAe-Unnamed_369
Genes (240): ABCA2, ABLIM1, ACY1, ADD3, ADGRA3, AGAP1, AGFG1, AKAP12, AKAP7, AMY2B, ANK1, ANXA4, ARF4, ARFIP2, ARL8B, ATP5MF, ATRX, B4GALT7, BCL3, BCL9, BLTP1, BRSK1, CA4, CACNA1E, CARHSP1, CCDC71L, CCNO, CCR4, CD99, CDH4, CDK12, CEBPE, CEP290, CES1, CHD6, CHPF2, CHRNA5, CLCF1, CLDN5, CLIP3, CLTA, CMTR2, CNTRL, COMT, CTPS1, CUL4A, DBI, DBP, DEFB1, DGAT1, DGCR6, DNASE1L3, DOK4, DPEP3, DRAM2, DUSP19, EIF2S1, ENC1, EOMES, EPHA10, EPHA4, ERCC6, ERGIC2, ERGIC3, EVA1B, FAM162A, FBXO39, FEZF2, FHOD3, FXR1, GALNT1, GJB3, GLOD4, GNA11, GPC6, GPR107, GRM1, GSN, GUCY1A2, H1-2, H2BC5, H4C14, HEATR1, HIC2, HK2, HSD17B14, HTR1E, IDH3G, IDI1, IFI44, IRX5, ITGB2, KCNJ2, KDELR3, KIF1B, KIF3B, KLF9, KLHL42, KREMEN2, LCE1D, LDHB, LHFPL2, LONRF2, LOX, LRTM2, LTBP2, LTO1, LXN, LYN, MAF, MAN2A1, MANF, MAPK1IP1L, MCMBP, MED1, MED14, MED8, MON1B, MR1, MTBP, MUC13, MX2, MYCN, MYH10, MYO6, NDC1, NDUFAB1, NDUFS4, NDUFV1, NEDD9, NEU2, NEURL1B, NME7, NTF3, NUDT16L1, NUP43, OST4, OVOL1, PACSIN2, PALD1, PAPOLA, PCCA, PDCD11, PGPEP1, PHLDB2, PIGV, PIP5K1A, PITRM1, PLAC8, PLEKHB1, PMS1, POLG, POSTN, PPAT, PRKG2, PSMB10, PSMD11, PTCH2, R3HDM1, RAB9A, RABGEF1, RAPGEF5, RARRES2, RFLNB, RGS10, RHBDF1, ROCK2, RPS19, RPS4X, RRP1B, RUNX1T1, SAA4, SAR1A, SDC1, SERPINA12, SFMBT1, SFXN1, SLAIN2, SLC39A14, SLC6A8, SLC9A7, SMARCA4, SNX14, SNX2, SPAG4, SS18L2, SSR2, STC2, STIL, STX4, SUGP2, SURF1, SYCE2, SYNGR3, TAF2, TBX21, TEAD4, TGFB1I1, TGFBR1, TIMM44, TK1, TMEM185B, TMEM33, TMEM47, TMOD3, TMSB10, TNFSF10, TNFSF9, TNNI3, TOGARAM1, TOM1L2, TOX2, TRAFD1, TRIM41, TRIM44, TTC22, TUBB4B, TUBG2, TULP4, TWSG1, UBE2G1, UBE2H, UCP2, UHRF1, UPP1, VAMP2, VARS1, VASN, VPS13D, WDHD1, WFDC2, WNT10A, WRAP53, WWC2, ZBTB24, ZC3H15, ZC3H7A, ZNF235, ZNF362, ZNF644

Column: 1476-4598-12-70-S6.xlsx-c2_all_v3_1_symbols_7ARACNE_FAe-Unnamed_370
Genes (245): ABCG1, ABHD11, ACVR2B, ADAMTSL2, AFF1, ANK1, APOBEC3C, ARID1A, ARNT, ARPC1A, ASAH1, ATP7B, BCKDK, BRMS1, BRSK2, C8orf48, C8orf58, CAMK2D, CAV1, CAVIN1, CCND2, CCRL2, CCT2, CEACAM1, CELF4, CENPF, CHN1, CHP2, CLDND1, CLK2, CNIH1, CNNM4, COL4A3, COPS4, COQ7, CORO2A, CPNE3, CRAMP1, CRTC3, CSTA, CTSC, CTSE, CUBN, CUL7, CXCL16, DCK, DCUN1D4, DDX20, DHCR7, DHX37, DISC1, DMRT1, DPYSL2, DSE, E2F1, EMC2, ENAH, EPCAM, ERN1, EXD3, EXT1, EZR, FARSA, FASN, FASTKD1, FBP1, FBXO5, FBXO9, FDX1, FKBP3, FNBP1L, FXYD1, GAS1, GBP1, GJC1, GNA12, GNAI2, GNG10, GRM2, GSKIP, GSTM1, GTF2A2, H4C8, HDAC2, HELLS, HKDC1, HLA-DPA1, HLA-DRB1, HMBS, HMGN1, HOXD8, HPN, HTR1F, IFIH1, IGSF3, IL31RA, INTS8, IRX1, ISG20, ITGA7, ITGB5, ITM2A, KBTBD8, KDM4C, KIT, KLHL5, LAMP1, LDB2, LDLRAP1, LONRF3, LTBR, LYPLA2, MAD1L1, MAGEF1, MAP2K4, MAP7D1, MARCKS, MB21D2, MBOAT2, MELK, MEOX1, MRPL20, MS4A15, MT1A, MT1X, MT2A, MTAP, MTR, MYO1F, NBL1, NCK1, NCOA3, NELL1, NEXN, NHSL1, NIF3L1, NIPAL4, NOC4L, NOP53, NPAT, NR2F2, NUP58, OAT, OBSCN, OGG1, ONECUT1, OR6A2, OSBPL9, OSTM1, P2RX5, PALM2AKAP2, PAQR5, PARL, PCDHB15, PCDHGB1, PDCD1, PDCD5, PDK3, PDLIM5, PFDN5, PHB2, PHF14, PI4K2B, PIK3IP1, PKM, PLEKHS1, PMEPA1, POGZ, PPP4R3B, PRNP, PSD3, PSMA5, PSMF1, PTMS, PTPRE, RAB2B, RAE1, RARG, RBCK1, RBM5, RBX1, RFC4, RFTN1, RFTN2, RNF213, RPL36AL, RRAGD, RSL1D1, S100A6, SAMSN1, SAR1A, SCNN1A, SCRT1, SEH1L, SF3B1, SFXN4, SGK3, SIPA1, SLC11A2, SLC12A4, SLC16A10, SLC35A2, SLC38A7, SON, SOX2, SPHK1, STXBP3, SUSD3, SUV39H1, SV2B, SYT10, TAS1R2, TCF4, TEAD3, TEC, THAP10, THEMIS2, TIMM8A, TMC6, TMEM106B, TMEM131, TMEM35A, TNFAIP6, TPTE, TRIM2, TRMT6, TTC3, TUBGCP6, TYMS, UBTD2, UBXN4, UFC1, UQCRB, USP16, VPS45, WDR6, XPO5, ZBED3, ZBTB10, ZC3H12C, ZFPL1, ZHX2, ZNF571, ZNF664, ZNF789

Column: 1476-4598-12-70-S6.xlsx-c2_all_v3_1_symbols_7ARACNE_FAe-Unnamed_371
Genes (236): ABCA1, ABCA5, ACAT1, ACAT2, ACIN1, ADORA2A, AGRN, AIMP1, AJUBA, ALKBH5, ALPG, ANXA1, ANXA4, ARHGAP17, ATRIP, AVEN, B3GNT2, BCL2, BIN1, BMERB1, BSG, C14orf93, C1orf216, C3, CA4, CACNA2D1, CAPG, CASP7, CAVIN2, CCNF, CD24, CDC5L, CDCA2, CDK12, CDKN1A, CEACAM6, CINP, CLIP1, COX6C, CRELD2, CRYZ, CXCL10, CXCL3, CYP17A1, DDX10, DERL1, DGLUCY, DHX38, DLEC1, DMC1, DNAAF9, DOCK4, DRG1, DSCC1, DUSP4, E2F7, ECRG4, ECT2, EFNA1, EIF5B, ELAVL1, EMG1, EOGT, EPS15, EXPH5, FAM3C, FASTKD4, FBLN5, FGL2, FUCA1, FUT6, G6PC3, GAA, GADD45G, GANAB, GASK1B, GLP1R, GMFB, GMPS, GNA14, GRB7, GRM3, GSR, H4C12, HAS1, HCAR2, HEBP2, HMGB3, HNMT, HOMER3, HPS1, HRAS, HSD11B2, HTR2A, ID1, IFITM10, IGFBPL1, IKZF2, INPP5A, IRAG2, ISCA1, ITGA3, ITGAV, ITGB7, KATNIP, KCND3, KHDRBS3, KIF2A, KIF2C, KIT, KLF4, KPNA2, KRT20, LAT2, LCP1, LGALS7, LIPA, LITAF, LMCD1, LPAR6, LYAR, MAP1LC3A, MAP3K5, MAPRE1, MARCHF4, MBP, MCL1, MIGA1, MINDY1, MRPL34, MRPL9, MSH3, MTARC1, MTX2, MYCL, MYO1B, NBEA, NCOR2, NDUFS4, NEU1, NPY1R, NRIP1, NSFL1C, NUAK1, NUP133, ODF2, OIP5, OLR1, OPRPN, OR2M4, ORC2, PCCB, PDE4DIP, PDHA1, PDHB, PI4KB, PITX3, PKNOX1, PLAC8, PLAUR, PLN, PPP2R5B, PPP4R1, PRELID1, PRKD1, PRR15L, PRSS23, PSAP, PSPH, PVRIG, QDPR, RAB37, RBBP4, RCN1, RCOR1, RFC1, RIPK1, RND3, RNF139, RNF144B, RNF217, RNF39, RPL31, RPL36AL, RPS7, RSPH1, RUFY3, SAA4, SACK1B, SCAMP2, SEMA3F, SH3RF1, SHKBP1, SIM2, SLC16A2, SLC25A11, SLC25A32, SLC39A3, SLC67A1, SLC7A3, SLIT2, SMAD9, SPTBN2, SRD5A3, SSR2, STAG2, STAT6, STK11, STRN, STX8, STXBP3, SYNJ2, TAFA4, TAOK3, TAS1R1, TM7SF2, TMX1, TRIB2, TRIM13, TRMT112, TSPAN6, TUBB2A, UBA2, UBE2G2, VIM, VPS35, WASF1, YES1, ZBTB24, ZBTB47, ZFYVE16, ZNF367, ZNF593, ZNF721, ZNF763, ZNF765

Column: 1476-4598-12-70-S6.xlsx-c2_all_v3_1_symbols_7ARACNE_FAe-Unnamed_372
Genes (232): ABLIM1, ACER3, ACOT13, ACYP1, ADD1, ADIRF, ADK, ADORA2A, AK1, AKAP8, ANO6, ANOS1, ANP32E, AP2M1, APBB1IP, APOL1, AQP5, ARID1B, ARPC1A, ASPRV1, ASXL3, ATAD2, ATOH1, BAG2, BUB3, C16orf89, CA2, CALML5, CAP1, CCN1, CD24, CDHR4, CELSR1, CENPC, CLCF1, CLEC10A, COLGALT1, CPM, CXADR, CYBRD1, DCBLD2, DERA, DIAPH2, DNAJB9, DNAJC24, DSTYK, DYNLT2B, EDF1, EHD4, ENDOD1, ENG, ENPP2, EOGT, ETV5, EXOSC2, FAM110C, FBL, FDX1, FGFR2, FMNL1, FUBP1, GAA, GFOD2, GINS4, GLRB, GNAI3, GPNMB, GPR68, GPR87, GPRASP2, GRINA, GRM4, GTPBP3, H2AJ, HERC5, HOXA10, HTR2B, HTRA1, IER2, IFT27, IPMK, IPO5, IRS2, ITGA7, ITGB4, ITK, JAG2, KIAA0513, KLK6, KMT2C, KRR1, KRT27, L3MBTL3, LARS2, LGALS3BP, LIN28A, LONP1, LRP10, LSS, LUC7L, LYAR, LYG1, MACROH2A1, MAL, MAP1S, MAPK8IP3, MARCHF7, MATR3, MCM2, METTL15, MEX3B, MFSD2A, MGAT4A, MMP13, MOCS2, MR1, MRPS35, MSN, MT4, MXRA7, MYCL, MYO1E, MYOF, N4BP2L2, NARS1, NBEAL2, NBR1, NCAM1, NDC1, NDUFS4, NEK2, NKX2-3, NPPB, NPY5R, NR2C1, NTSR1, NXPE3, OIP5, OLA1, OR1F1, OR2S2, OR4K5, P2RY14, P2RY2, PAICS, PAPSS2, PCMT1, PDE4A, PDGFC, PDLIM3, PELI1, PIH1D2, PKD1, PKD1L3, PLET1, PLK3, PMAIP1, POLR1B, POLR3G, PPM1F, PPT1, PSCA, PSKH1, PTH1R, PYGO1, RAB19, RANGAP1, RASGRP3, RASL10A, ROCK2, ROGDI, RPRML, RUNX2, SANBR, SCNN1A, SDCBP2, SELENOM, SEMA4F, SEPTIN6, SERPINB2, SFRP1, SLC13A3, SLC1A3, SLC25A12, SLC2A6, SLC35B4, SLC3A2, SLC5A6, SLIT2, SLITRK4, SMAD3, SMCHD1, SMIM7, SNRPA1, SOX2, SPECC1L, SPINT1, SRSF5, SRSF6, SSBP2, SSPN, ST13, STAB1, STAP1, STK17B, SYK, TCEAL9, TFF1, TFG, TGIF2, TGM2, THBD, THEMIS2, TMBIM6, TMEM50A, TP53BP2, UBC, UBE2B, UBE2J1, UCP2, UGT2B15, USE1, USP9Y, VEGFC, VKORC1L1, VMAC, XRCC3, ZBTB48, ZFAND3, ZFP36L2, ZIC2, ZMPSTE24

Column: 1476-4598-12-70-S6.xlsx-c2_all_v3_1_symbols_7ARACNE_FAe-Unnamed_373
Genes (238): ABHD15, ACP1, ACRV1, ACSL1, ADAMTS6, ANGPTL4, APAF1, APEX1, APLP2, ARGLU1, ARNT, ASPDH, ATP13A4, BMAL2, BNIP2, BRCA1, BRWD1, C8orf48, CD109, CD79B, CDC20, CDC42EP4, CDC7, CDCA4, CDK13, CDKN1C, CER1, CFAP418, CHST15, CIMAP1B, CITED4, CLDN3, CLIP1, CLMP, COPS2, CREM, CUL3, CUL5, CXCL2, DCAF8, DCLRE1C, DDI2, DDR1, DDX21, DFFB, DGKG, DMXL2, DNAJC3, DNPH1, DOCK9, DSCAML1, DUSP9, E2F8, EDN1, EEF1AKMT3, EFHD2, EIF4B, EPHA2, EPHA3, EWSR1, EZR, FERMT1, FHDC1, FOS, FZD1, FZD2, GAREM1, GDI2, GFPT1, GH1, GLS2, GRM6, HASPIN, HLTF, HMGN4, HOXA9, HPS4, HSP90B1, HTR2C, IARS1, ICAM1, IER2, IFRD1, IK, IKBKB, IL18R1, IL1A, ISOC2, ITGB5, ITPR2, IVNS1ABP, KCNF1, KDM3A, KIF15, KIF17, KIZ, KRT28, LANCL1, LAPTM5, LATS2, LGALS3, LLGL1, LONP1, LRBA, LRRFIP2, LYST, MAP3K5, MAPDA, MCM3, MCM4, MCM8, MICALL1, MIS18BP1, MNS1, MPP4, MPZL2, MROH2A, MRPL15, MRPL51, MRPS30, MTFR1, MTHFD2, NDRG4, NDUFV2, NECAB2, NEK6, NGB, NINL, NOD1, NOP56, NPHP3, NRDC, NTHL1, OR10P1, OXCT1, P2RY1, PAICS, PALLD, PANX2, PAQR5, PARM1, PGAM1, PGD, PIGA, PKP3, PLIN2, PLK4, PLXNB2, POLR3G, PPP1R13B, PRDM12, PSD4, PTCH1, PTDSS1, PTGS2, PTH1R, PXDC1, RAD9A, RAP2B, RHOA, RIC8B, RIT1, RNPC3, RPA1, RPL27A, RPL7A, RPS28, RWDD1, SASH1, SCAF11, SCAF8, SCG5, SDCCAG8, SEPHS2, SERINC3, SH2D1A, SH2D5, SHANK2, SHC2, SIGMAR1, SKP1, SLC11A2, SLC14A1, SLC35B3, SLC43A1, SLC4A8, SLPI, SMCO4, SNX15, SOCS3, SPAG1, SPANXD, SPTBN1, SQLE, SRRD, STAT5B, STAU2, STXBP1, SYN3, TAC4, TBC1D1, TBC1D8, TBL2, TBXA2R, TENT5C, TES, TFF1, TFF3, TJP2, TMED8, TMEFF2, TMEM176B, TMEM33, TMEM79, TOP2A, TOPBP1, TRA2A, TRIM68, TSPY1, TTPA, TUBB4A, TXNRD1, UBE2F, UBLCP1, UCK1, UCP2, UPK3A, USP28, USP35, VIPR1, VSX1, WBP1, WSB2, XRN2, ZBTB39, ZBTB40, ZNF177, ZNF544

Column: 1476-4598-12-70-S6.xlsx-c2_all_v3_1_symbols_7ARACNE_FAe-Unnamed_374
Genes (236): ABCG4, ABHD4, ACADSB, ACSL4, ADM, ALAS1, AP2B1, ARHGAP12, ARL5A, ATP1A1, ATP5IF1, BCKDHA, BHLHE41, BNIP3L, BUB3, C11orf71, C3AR1, CAPZA1, CASP9, CCDC152, CCDC34, CCDC47, CCNE2, CD9, CDH3, CDK1, CDK13, CDK2, CDKN3, CELSR2, CEP57, CFL2, CHD3, CHODL, CILK1, CLDN3, CLEC2B, CLK2, COL4A1, COXFA4L3, CPLANE1, CRNKL1, CSN3, CSRP1, CUL1, CYB5B, CYP2A6, DCAF17, DDX3X, DEK, DGUOK, DHCR7, DIP2A, DPP3, DPYSL3, EBI3, ECHDC2, ECHDC3, EIF3J, ELK3, ENO2, ENOSF1, ENTPD1, ESR1, ETS1, EXOSC2, FASTKD2, FAXDC2, FBLN7, FCGR3A, FGF1, FHIT, FKBP14, FMOD, FOSB, FZD4, GATA4, GBX2, GHR, GIMAP6, GNL3, GOLGA7, GPD2, GPR101, GRIK1, GRM7, GSTM1, HDAC5, HLA-DPA1, HLA-F, HNRNPD, HSF1, HSPE1, HTR4, IFIH1, IFIT3, IGF2BP3, IGLL1, IL27RA, ILF3, ITPR3, KCNE4, KCNJ8, KCTD5, KICS2, KIF12, KLF5, KLHL5, LAMA2, LAYN, LIMCH1, LRRN2, METAP2, MICU2, MIEN1, MITF, MLLT6, MMD2, MMUT, MOXD1, MPP3, MRAS, MRTO4, MTDH, NAA30, NAE1, NCAPH, NEK11, NFKBIA, NNMT, NPNT, NUAK1, NUDT2, NUP160, OR10K2, ORC1, OTUD7B, PABPN1, PARP2, PCSK1, PEX3, PFN2, PGM5, PHC1, PHGDH, PMAIP1, PPIA, PRDM13, PRPSAP1, PTGER4, PTGFR, PTGIR, PTK7, PTPRD, PTPRK, PXDC1, PXDNL, RAB20, RAB38, RABL6, RAP2C, RASSF3, RGS2, RHOBTB3, RNF146, RPN1, RRM2, S100A1, SACK1H, SAP30, SDCBP, SDHA, SEC63, SERP1, SESTD1, SET, SGPP2, SHCBP1, SIN3A, SKI, SKP2, SLC17A5, SLC22A12, SLC27A4, SLC39A8, SLC44A1, SLIT2, SMARCA5, SMCP, SNAPIN, SOCS1, SOCS6, SPAG9, SPINT2, SSBP2, STK17A, STMN3, SUPV3L1, TAGLN2, TCF7L2, TEK, TENT5C, TFE3, THBS1, THOC7, TIAL1, TMEFF1, TMEM115, TPMT, TRIB1, TRIM16, TRIM38, TRIR, TSPAN11, TSPOAP1, TTC32, UBE2D1, UBE2T, VAMP4, VASN, VPS13B, WDR90, WIPF3, WWC3, WWP1, ZBED3, ZBTB38, ZDHHC2, ZFP2, ZNF281, ZNF512B, ZNF592, ZNF593, ZNF600, ZNF711, ZSWIM9

Column: 1476-4598-12-70-S6.xlsx-c2_all_v3_1_symbols_7ARACNE_FAe-Unnamed_375
Genes (237): AAK1, ABCC11, ACAD11, ACAP2, ACO1, ADGRA3, ADIPOQ, AHDC1, AHSA1, AK1, ANAPC5, ANG, APOC2, APOL3, AREG, ARF5, ARHGAP23, ARHGEF3, ARID3B, ATM, AZU1, BRD8, BUB1, C1QC, C1orf159, CAPN6, CASP1, CAT, CAVIN2, CCL15, CCNA1, CD59, CDC23, CDC37, CELF1, CHAC1, CHST11, CLDN4, CLDN5, CLEC2B, CNTN2, COL1A2, CPNE1, CRIM1, CRIPT, CSE1L, CSTF1, CTAG2, CTH, CUL3, CXCL6, DAP3, DAZAP1, DDX3X, DHX36, DIO3, DNAAF2, DNAJA4, DNASE2, DPAGT1, DRD4, DYRK2, EDF1, EIF3L, EIF5B, ELL2, EPB41L1, ERCC1, EVI2B, EXOSC8, EXT2, EYA3, FADS1, FAM43A, FAU, FBXO38, FEZ1, FOXD1, FST, FZD6, GAL, GCK, GDF15, GDF5, GLB1L2, GLIPR1, GNAS, GNPTAB, GRM8, H1-2, HDHD5, HK2, HLA-DRB1, HLF, HMGCLL1, HMOX1, HOXB13, HOXB7, HSPE1, HTR5A, IFT20, IFT25, IGF1, IL33, IL6R, IMPG2, ITGAL, ITPRIP, JAK1, JAK3, JPH1, JUND, KCNJ2, KCNJ9, KCNMA1, KDR, KIF2B, KMT5B, KRT16, LAMA2, LCK, LDLRAD4, LIN37, LMO2, LRCH1, LRP11, LRRCC1, LY6G6C, LYSET, MAFF, MAGEA8, MAP1S, MCM2, MDC1, ME1, MLH1, MORC4, MSH3, NCAM2, NDUFA6, NDUFAF1, NEU1, NPC1, NR2F1, NUP58, NXN, OPA1, OR10K1, P2RX4, P3H1, PARL, PAX7, PDLIM5, PDZRN4, PER3, PHC1, PIWIL2, PLEKHO1, PM20D2, PPP2R5C, PROS1, PRUNE1, PSMB4, PUDP, PUF60, RABL3, RAD54B, RALGPS1, RAMP1, RBM14, REEP6, RGS2, RNF168, RPAP2, RPS21, S100A3, SAMD1, SCCPDH, SCML4, SCN4B, SCYL3, SDC2, SERPINC1, SHOC2, SLC16A1, SLC25A11, SLC25A36, SLC35A4, SLC37A3, SLC39A9, SMARCC1, SON, SORCS3, SPAG5, SPINK5, SPIRE1, SPRR1B, SSTR4, STING1, STRN3, SWSAP1, SYNCRIP, TAF15, TAF4, TASOR2, TF, THYN1, TIMM8B, TMEM106C, TMEM135, TMEM248, TMEM41A, TNFRSF11B, TNP1, TRAF6, TRAPPC6A, TREM2, TRIM2, TSHZ3, TSKU, TTC39A, TUBA3D, TUBB, VAT1, VAV1, VWA5A, WDPCP, WDR24, WNT10A, WNT11, WNT5A, ZBTB43, ZDHHC19, ZNF148, ZNF282, ZNFX1, ZYX

Column: 1476-4598-12-70-S6.xlsx-c2_all_v3_1_symbols_7ARACNE_FAe-Unnamed_376
Genes (236): ACAA2, ACTA2, ADM, AHRR, ALB, ANP32B, ANXA3, APOE, ARHGEF2, ARID4A, ARVCF, ASB11, ATP2B4, ATP5MJ, BARHL1, BDH2, BOK, CCT4, CD8A, CDC7, CEP164, CERK, CFI, CH25H, CHD4, CHD6, CLDN8, CLMN, CLPTM1L, CNPY2, COL19A1, COX15, CRAMP1, CREBL2, CRYGN, CTH, CTNNBIP1, CTSH, CXCL1, CXCL8, CYCS, CYP4B1, DCAF8, DENND10, DIS3L, DLG1, DLGAP4, DLGAP5, DNAH6, DOC2A, DVL2, EEF1E1, EHD1, EIF2AK1, EIF4B, EIF4EBP2, EIF5, ELAVL4, ENPEP, ENPP2, EPAS1, ESRP1, EXOSC3, FADS1, FAM76B, FGF18, FGFBP1, FKBP3, FSTL3, FZD7, GAB1, GAPDHS, GAPT, GFRA1, GHITM, GLUL, GMDS, GNLY, GTPBP3, GZMK, H1-7, HDAC4, HES2, HES4, HMGN4, HOXC12, HROB, HSPA1B, HTATIP2, HTR6, HTRA1, IGFBP4, IL11, INSC, IQCE, ITIH5, IVD, JAK2, KDELR3, KIF2B, KIFAP3, KRT8, L1CAM, LCAT, LDAF1, LRFN4, LRRC57, LRRC8C, LYPLA1, MAD1L1, MAN1C1, MAPDA, MAT2A, MAX, MCL1, ME2, MED21, METTL2B, MLLT6, MOB4, MOGAT1, MPG, MPZL3, MRPS23, MSH2, MUSTN1, MYO1C, NCALD, NCAPD2, NCAPH, NCKAP1L, NCOA2, NDRG2, NEURL1, NFAT5, NIBAN2, NKX2-5, NME4, NOL4L, NUP153, ODAM, OR2A14, P4HA1, PABPN1, PAFAH2, PEBP1, PEPD, PHF1, PIAS3, PKD1, PKM, POLE3, POMGNT1, PROS1, PSMB2, PSMD2, PSPH, PSTPIP1, PTGS2, PTP4A2, RAB17, RACGAP1, RAD50, RARRES2, RFTN1, RIMS4, RNF145, RNF157, RO60, RPS12, RREB1, RS1, RSU1, SALL2, SATB2, SCRN1, SDR42E1, SEC14L1, SEC16A, SERPINA3, SERPING1, SHFL, SIDT2, SLC10A3, SLC18A3, SLC1A5, SLC22A16, SLC2A3, SMARCA5, SMARCE1, SMC4, SNX2, SNX5, SPDL1, SQSTM1, SRR, SRSF1, STAP1, STRN3, SYCE1, TAF9B, TCEA3, TFPI, TGFBI, TLL2, TMED10, TMEM126B, TMEM132C, TMEM150C, TMEM41A, TNFRSF19, TOMM40, TP53I13, TPRKB, TRH, TRMT9B, TSEN15, TSR2, U2AF1L4, UGP2, UNC5B, UQCC2, VPS13C, WDR59, WDR62, WDR77, ZCCHC8, ZDHHC11, ZDHHC13, ZFP36L1, ZNF165, ZNF24, ZNF444, ZNF611, ZNHIT3, ZP3

Column: 1476-4598-12-70-S6.xlsx-c2_all_v3_1_symbols_7ARACNE_FAe-Unnamed_377
Genes (232): ACADVL, ACSL1, ACTR1A, ADCYAP1, ADNP, ADRB2, AEBP2, ANK3, APCDD1, APOE, ARFRP1, ARIH1, ARMC3, ARMC9, ASS1, ATP11A, ATP11C, ATP5MF, ATRAID, BACE1, BAHCC1, BCAP29, BCL2L13, BGN, C11orf86, C15orf61, C1QL1, C8orf76, CAD, CALR, CASP2, CCDC85B, CCDC86, CCT8, CDC37, CDS2, CHRM3, CLEC2D, COQ4, CORO2B, CPA1, CPEB2, CPM, CREB3L2, CRYAB, CTH, CXCL2, CYBB, DAAM1, DCK, DDX6, DENND5A, DHX9, DICER1, DNAJB6, DUT, ECM2, EEPD1, EFNB1, EIF2D, EIF3E, EIF3L, EIF4E, ELL, ENSA, EPHA1, ETV5, FAS, FCGR2B, FIGN, FKBP4, FKBP6, FN1, FOS, FOXJ3, FRRS1, FXYD1, FZD8, GADD45B, GBX1, GEMIN7, GK, GMDS, GOLIM4, GPI, GPR161, GPR18, GPR180, GRB2, GTF3A, H2AC15, H2AC25, H2AX, H2BC13, HAVCR2, HHIP, HOXD8, HTR7, IFIH1, IKZF2, IMPDH1, INO80C, INPP5A, INPP5K, IRAG2, JAK3, KANSL1L, KCNB1, KCND3, KCNH3, KIAA0040, KIAA0586, KIRREL1, KRT6A, KRTCAP2, LHFPL6, LOXL2, MAFB, MALT1, MAP3K5, MCCC2, MCM8, MFAP2, MGP, MITF, MRPL50, MTARC2, MTFR1, MTMR11, NAA38, NAXE, NHERF2, NOP9, NRROS, NTN1, NUMA1, OR2K2, ORC1, PADI4, PDE4A, PDE4DIP, PDGFRL, PDIA5, PDYN, PKP1, PLCB1, PLD2, POLD4, PRKCI, PRRT3, PSMB9, PTOV1, PURA, PXMP2, PYGL, RAB22A, RAD50, RASA4, RBM14, RGMB, RNF11, RNF175, ROGDI, RPA1, RPLP1, RTN4RL1, SAT1, SEC24B, SESN2, SEZ6L2, SFI1, SLC16A1, SLC26A4, SLC37A4, SLC39A10, SLC46A1, SLC4A4, SMAD6, SMOC2, SOCS2, SPG7, ST13, STK24, STOM, STRBP, SYNJ1, SYPL1, SYT3, TAX1BP3, TBC1D2B, TBP, TBXAS1, TCEA3, TCF4, TFRC, TGFB1, TGFBR3, THBD, TM9SF1, TMEM106C, TMEM216, TMEM237, TMEM8B, TMEM9B, TMPO, TNFRSF12A, TOPBP1, TRAPPC10, TRIM16, TRIM59, TRMT2A, TRMT5, TSEN34, TTF2, TXNDC2, TXNIP, TYMS, UBE2V2, UBE2W, UCP3, UGCG, USP2, UTRN, VCX, VEGFA, VKORC1, WEE1, YAE1, YTHDF3, ZBED8, ZNF518A, ZSWIM6

Column: 1476-4598-12-70-S6.xlsx-c2_all_v3_1_symbols_7ARACNE_FAe-Unnamed_378
Genes (231): ABCC3, ACER3, ACIN1, ACOT7, ACTR1A, ADISSP, ALDOA, ANAPC5, APLP2, AQP2, AREG, ARF5, ARPC1B, ATP5PF, B4GALT1, BIRC5, CARD10, CASP7, CCDC80, CCL19, CCNG2, CD163, CDC45, CDK16, CEBPB, CENPQ, CLDN15, CLDN3, CNPY3, CNTN3, COCH, COPZ1, CSPG4, CTSC, CXCL3, DCN, DCP2, DCXR, DDX19B, ECSIT, EIF5B, ERCC1, ESPL1, ESR1, ESYT1, ESYT3, ETV1, EXO1, FAM168B, FBXL19, FGFBP3, FGFRL1, FOXG1, FUBP1, FUS, FUT2, FUT8, FZD9, GABRA4, GALNT3, GCA, GDF15, GDPD2, GGT1, GHITM, GNA12, GPD1L, GSTM3, GSTZ1, GXYLT2, GYG2, HINT1, HSPA4, IAPP, IER5, IFI16, IFIT5, IL17RE, IL21R, IQCB1, IRF1, IRX5, ITGBL1, IVD, JUN, KIF23, L3HYPDH, LAPTM4A, LCK, LDLR, LETM1, LGALS3BP, LGR5, LMF1, LZTFL1, MACIR, MAP4K2, MATK, MBP, MDC1, ME3, MED23, MED30, MFHAS1, MIF, MLNR, MMACHC, MPZL2, MRE11, MRPL36, MRPS10, MTA1, MTX2, MYO1D, NAGLU, NECTIN3, NEDD4L, NEU1, NFKB2, NRP1, NSMAF, NUDC, OFD1, OIP5, OLFM1, OR1L1, OR2F2, PA2G4, PARM1, PARP1, PDGFRB, PGAP1, PIN1, PLBD2, PLOD2, PODXL, POLG, POLR2G, PPIL1, PPP1R7, PRICKLE2, PRR15L, PSTPIP2, PTEN, PTPN12, PTPRT, QTRT1, RAB28, RAB4B, RALB, RAN, RANBP2, RECQL, REEP5, RETREG1, RFLNB, RHEBL1, RIMS2, RIOK3, RNASE4, RNF6, ROMO1, RPL23A, SCARB1, SERPINE1, SGMS1, SGO1, SHH, SIX1, SLC25A20, SLC25A25, SLC25A3, SLC2A4, SLC30A5, SLC39A10, SLC39A6, SORL1, SPEF2, SPHK2, SRGN, SRI, SRSF1, SRSF10, SRSF6, SSH2, STX11, STX2, SYN3, SYT7, TALDO1, TATDN3, TCF7L2, TCTA, TFDP2, TGFB2, THBD, THY1, TIAL1, TIMCC, TIMP1, TIMP2, TMEM123, TMEM132D, TMEM41A, TMEM92, TNFRSF10C, TNS3, TOLLIP, TP53, TRHDE, TTC39C, TXN, UBE2B, UBFD1, UBR5, UFC1, VAT1, VEZF1, VMP1, VPS13D, VWA5A, WAS, WNT5A, WWC1, YWHAZ, ZIC2, ZNF16, ZNF185, ZNF32, ZNF559, ZNF780A
